Paper: PMC7231471
Gene lists read by software from the paper's tables and supplementary files (Rummagene). Names were converted to human gene symbols, whatever the organism studied; row order is not kept.

Column: zr-41-3-328.nxml--Gene_symbol
Caption: (Supplementary Figure S5). Potential genes associated with skin color and carotenoid metabolism were collected (**Table 1**)  Differentially expressed genes (DEGs) between brown and red leopard coral grouper transcriptomesBCO2EPXLRP11ANGPTL4SLC7A1WNT2B
Genes (6): WNT2B EPX ANGPTL4 BCO2 LRP11 SLC7A1
